Gene lists read by software from the paper's tables and supplementary files (Rummagene). Names were converted to human gene symbols, whatever the organism studied; row order is not kept.

Genes (13): SUFU, CUL4A, PCNA, BIRC2, ORC1, PRKAA1, ITPR2, JAK2, APC, DLL3, FGF4, PPP3CA, MSH6
Column: nihms-2088652.nxml-TABLE_5-Top_three_genes

Genes (13): IFNB1, NFKB1, ENDOD1, CDC25C, GAS1, MSH2, PLCB1, ERCC5, PLA2G12B, PSENEN, DGKH, CTNNBIP1, RICTOR
Column: nihms-2088652.nxml-TABLE_5-Unnamed_4

Genes (13): CASP3, IFNE, MSH3, PSEN2, RPTOR, ERCC1, CACNG3, BIRC3, PLK1, PLCB4, STK36, CSNK2B, PIP5K1A
Column: nihms-2088652.nxml-TABLE_5-Unnamed_5

Genes (14): DLL3, PTCH1, RASGRP4, CUL4A, PLCB4, RICTOR, IFNA6, PLCZ1, MSH2, CDH4, BIRC2, NFKB1, CCNE1, APC
Column: nihms-2088652.nxml-TABLE_6-Top_three_genes

Genes (14): PLCB1, PSENEN, PRKAA1, CLDN23, IFNA2, ERCC5, PIK3C2G, BIRC3, GAS1, CAMK2A, CDK1, MAP4K1, PPP3CA, MSH6
Column: nihms-2088652.nxml-TABLE_6-Unnamed_4

Genes (12): ERCC2, MAPK10, ICAM1, SUFU, ENDOD1, PTPRR, BMP2, FZR1, MTOR, ITPR2, NUMB, IFNE
Column: nihms-2088652.nxml-TABLE_6-Unnamed_5

Paper: PMC12167630
